Paper: PMC13652057
Source: Rummagene, which extracts columns of genes from supplementary tables. Genes are given as human symbols even where the study used another organism, and not in the table's order.

Column: v1.xml-Table_2-Host_factor
Genes (6): VDAC3, KPNA1, NLRP3, NAT8, CD74, ILF2
